Paper: PMC9929817
Source: Rummagene, which extracts columns of genes from supplementary tables. Genes are given as human symbols even where the study used another organism, and not in the table's order.

Column: atm-11-02-123.nxml--Target
Caption: using the Swiss Target Prediction and the Super Pred database was used to obtain **Table 3**  Compound-target gene-disease relationship listSLC5A2SLC5A1SLC5A4SLC5A11ADKADORA2A
Genes (6): ADK ADORA2A SLC5A1 SLC5A11 SLC5A2 SLC5A4
